Paper: PMC8611905
Gene lists read by software from the paper's tables and supplementary files (Rummagene). Names were converted to human gene symbols, whatever the organism studied; row order is not kept.

Column: 12859_2021_4454_MOESM1_ESM.docx-1-Methylation_Feature
Caption: from the best run of LRSC by log-rank test P-value are presented in Table S**1**  Additional file 1: Supplementary Tables. Table S1. Results from the univariate cox models for each bottleneck feature for best run of LRSC. Table S2. Methylation features consistently identified in ten runs of LRSC that are significant for prognosis
Genes (216): ABCD2, ADAMTS6, AGO3, AIRIM, AKR1B10, AKR1C8, ALG10B, AMMECR1, AMY2B, AP1S1, AP5M1, AP5Z1, APEX1, ARHGAP5, ARHGEF18, ARHGEF35, ARPC5, ARRDC3, ASB3, ASNSD1, ATF2, ATF6, ATG10, AZI2, B3GALT2, BCL10, BCO2, BICD2, BLTP3B, C12orf43, C18orf32, C1orf122, C6orf120, C7, CAMKMT, CAPS2, CATSPERD, CAV2, CC2D2B, CCDC18, CCDC91, CDCA8, CENPC, CEP290, CERT1, CETN3, CFAP298, CFAP70, CHCHD3, CIMAP2, CIRSR, COPB1, CTDP1, CTNNAL1, CTR9, CWF19L2, CYP21A2, DDX24, DGKE, DHRS4L2, DMXL1, DYNLT3, EFCAB7, EFNA3, EGLN1, EIF1, EIF2A, ELP4, ERLEC1, ERO1B, EXOC5, FBXO36, FBXO4, FKBP7, FUBP1, G2E3, GAR1, GARS1, GDPD1, GFRA3, GMFB, GP6, GPX8, HELB, HERC1, HS2ST1, HSPA6, ICAM4, IFI27L1, IFT80, IKZF2, IL1R1, IMMP1L, ITGB3BP, KAT2B, KAT6B, KDM3A, KIAA0586, KIF14, KIF1B, KLHL8, LETMD1, LMO4, LONP1, LPXN, LSM5, LUC7L2, MAGI3, MAN2B1, MBD1, MMAA, MPHOSPH9, MRPS5, MSANTD2, MSMO1, MTF1, MTMR10, NAT8, NAT9, NEK4, NGLY1, NHSL3, NIPBL, NSUN2, NT5C3A, NUP153, OMG, OSGEP, OTUD6B, PAK2, PCNP, PDCL3, PDS5A, PHF14, PKN2, PLEKHA3, PMF1, POLK, PON2, POP4, POU2F1, PPARGC1B, PPP4C, PREPL, PRR13, RAD17, RHEBL1, RICTOR, RMI2, RNF11, RNPC3, RTL9, SASS6, SCRN3, SELENOF, SERP1, SF3A2, SHBG, SIGLEC15, SLC17A3, SLC25A44, SLC38A12, SLC3A2, SLC71A1, SLC8B1, SNRNP200, SNX13, SOCS2, SP1, SPATA7, SPCS3, SPDYA, SPEF1, SPRY2, SRD5A1, SSMEM1, SYDE2, TAF9, TAS2R14, TASL, THRAP3, TIMM9, TLK1, TMED5, TMEM106B, TMEM260, TMTC3, TMTC4, TPD52L1, TRAPPC13, TRIM23, TRIP12, TRMT13, TTC17, TTLL3, TUBAL3, TWF1, TYW1B, UBA5, UQCC6, USF1, USP46, VAPB, VXN, WDR27, WDR89, YRDC, ZFP91, ZKSCAN5, ZNF174, ZNF251, ZNF680, ZNF688, ZNF780B, ZNG1A, ZSCAN32

Column: 12859_2021_Article_4454.nxml--Symbol
Caption: terms of survival in the TCGA HCC cohort when separated by median expression (Table **6**)  Results of the survival analysis of the 75 significant mRNAs identified by LRSCPA2G4KPNA2SPC25MAPKAPK5CDCA8DNASE1L3ROBO4PDE2ASEC31BSFPQNDC1CSADGDI2HAT1FUCA2GOLT1BGNL2CADSMC1AZNF546CSTF2TMEM106CGARNL3LONP1SMG5BAG2RBM28LRP4TM2D1c5orf30SLC7A11LRRC41SPATS2LAMB2VRK2IL18RAPTTLL7GMFBMRPL37EIF2S1RNF19BSMAP1LCATZC3HAV1PPP1R10YARSFLJ10038TRIM16CAP1DPYSL4LYRM9MPZTTC26ANXA5SLC39A10PHKA2SMSCEP41P3H1TARSTRIM13BBS7LDHATIGD4TMEM64PLEKHA8PCDH1FBXO30FPGTCCDC134HSPA8ADAMTS5LARSSLC35G2LOC90110
Genes (72): ADAMTS5, ANXA5, BAG2, BBS7, CAD, CAP1, CCDC134, CDCA8, CEP41, CSAD, CSTF2, DNASE1L3, DPYSL4, EIF2S1, FBXO30, FPGT, FUCA2, GARNL3, GDI2, GMFB, GNL2, GOLT1B, HAT1, HSPA8, IFT56, IL18RAP, KPNA2, LAMB2, LARS1, LCAT, LDHA, LONP1, LRP4, LRRC41, LYRM9, MAPKAPK5, MPZ, MRPL37, NDC1, P3H1, PA2G4, PCDH1, PDE2A, PHKA2, PLEKHA8, PPP1R10, RBM28, RNF19B, ROBO4, SEC31B, SFPQ, SLC35G2, SLC39A10, SLC7A11, SMAP1, SMC1A, SMG5, SMS, SPATS2, SPC25, TARS1, TIGD4, TM2D1, TMEM106C, TMEM64, TRIM13, TRIM16, TTLL7, VRK2, YARS1, ZC3HAV1, ZNF546
